Source: Rummagene, which extracts columns of genes from supplementary tables. Genes are given as human symbols even where the study used another organism, and not in the table's order.

Genes (12): CLMP, CSN3, DYM, KATNA1, KCNG4, PAX3, PDE4D, PGBD5, PIK3C2G, SORCS3, TCF25, UBASH3A
Column: ab-21-0577.nxml--Annotated_gene_p-value

Paper: PMC9834730
